Paper: PMC6956710 (part 5 of 6)
Gene lists read by software from the paper's tables and supplementary files (Rummagene). Names were converted to human gene symbols, whatever the organism studied; row order is not kept.

Column: NIHMS1547123-supplement-Table_S1.xlsx-Fibroid_vs_Normal_Hypo-ensGene
Caption: of DNA methylation data (Figure 1A) of the most variable 1% of CpG sites (**Table S1**)
Genes (1960): AAK1, AASDHPPT, ABCA3, ABCA4, ABCA7, ABCB8, ABCC1, ABCC6, ABI1, ABLIM2, ABR, ACAD10, ACADVL, ACAP3, ACIN1, ACOT7, ACSL3, ACSM3, ACTA2, ACTG1, ACTG2, ACTN1, ACTN4, ADAM11, ADAM12, ADAM28, ADAM9, ADAMTS1, ADAMTS5, ADAMTS6, ADAP1, ADCY2, ADCY5, ADCY9, ADGRA3, ADGRB2, ADGRD1, ADGRE2, ADGRE5, ADGRF5, ADGRG1, ADGRL2, ADH5, ADHFE1, ADORA1, ADORA2A, ADPRM, ADRM1, ADSL, ADSS2, AFAP1, AFF1, AGAP1, AGAP3, AGO1, AGO2, AGPAT1, AHCTF1, AHCYL1, AHCYL2, AIG1, AKAP13, AKAP8L, AKNAD1, AKT2, ALDH1A2, ALG14, ALKBH3, ALKBH5, AMDHD2, AMIGO2, AMOTL1, AMZ1, ANAPC5, ANK1, ANK3, ANKAR, ANKFY1, ANKH, ANKLE2, ANKRD11, ANKRD17, ANKRD26, ANKRD37, ANKRD40, ANKRD44, ANKRD53, ANKRD6, ANKS1A, ANKS6, ANO1, ANO10, ANO4, ANO6, ANTXR2, ANXA11, ANXA13, AOAH, AOC2, AOC3, AOPEP, AP2A2, APBB1, APCDD1, AR, ARAP1, ARB2A, ARC, AREL1, ARF5, ARFGAP1, ARFGAP2, ARFGEF3, ARFIP2, ARHGAP1, ARHGAP22, ARHGAP25, ARHGAP26, ARHGAP27, ARHGAP4, ARHGAP44, ARHGDIB, ARHGDIG, ARHGEF10, ARHGEF17, ARHGEF2, ARHGEF28, ARHGEF3, ARHGEF7, ARIH2, ARK2C, ARL4A, ARL4D, ARMC9, ARMCX2, ARMCX3, ARMCX5, ARMH1, ARMH3, ARPIN, ARPIN-AP3S2, ARSB, ASAP2, ASB1, ASB2, ASB5, ASIC2, ASPHD2, ASPSCR1, ATCAY, ATG101, ATG2B, ATOH8, ATP10A, ATP11A, ATP1B1, ATP2A1, ATP2B1, ATP2B2, ATP2B4, ATP6V0C, ATP7A, ATP8A2, ATP8B2, ATP8B3, ATP8B4, ATP9A, ATXN1, ATXN10, ATXN7L1, AURKB, AVEN, AVL9, B2M, B3GALT5, B3GLCT, B3GNT5, B4GALNT3, B4GALNT4, B4GALT5, B9D1, BABAM2, BACE1, BACE2, BACH2, BAIAP3, BAX, BBS7, BCAR3, BCAS3, BCL2, BCL6, BCOR, BFSP1, BGLAP, BGN, BICD1, BICRAL, BLOC1S1, BMPER, BMPR1B, BNC2, BOC, BPTF, BRD10, BRD4, BRD7, BRPF1, BRSK2, BSG, BTBD16, BTBD2, BTBD9, BTG3, C11orf68, C14orf132, C18orf21, C1QBP, C1orf115, C1orf122, C1orf52, C22orf23, C2orf69, C3, C5orf24, C8orf88, CA12, CAB39L, CABLES1, CACHD1, CACNA1A, CACNA1C, CACNA1G, CACNA1H, CACNA2D3, CACNB3, CACUL1, CALB2, CALD1, CALM1, CALN1, CAMK1D, CAMK2A, CAMKK2, CAMTA1, CAP1, CAP2, CAPS2, CAPZB, CARMIL1, CASP4, CASP8, CASQ1, CASQ2, CBFA2T3, CBLB, CBR4, CBX8, CCDC150, CCDC167, CCDC171, CCDC25, CCDC33, CCDC40, CCDC85C, CCDC88C, CCDC91, CCDC92, CCM2L, CCN1, CCN6, CCNA2, CCND2, CCNK, CCNY, CCT3, CD163, CD226, CD247, CD28, CD46, CD53, CD63, CD81, CD82, CD84, CDC25C, CDC42BPA, CDC42EP3, CDCA4, CDCP1, CDH13, CDH2, CDH4, CDHR3, CDIP1, CDK10, CDK16, CDK17, CDK19, CDK4, CDK6, CDKL1, CDKN1A, CDO1, CDR2, CDR2L, CDYL, CDYL2, CELF2, CELF5, CELF6, CELSR1, CEMIP, CENPP, CEP128, CEP162, CEP295NL, CEP41, CEP57, CEP85L, CEP95, CERS6, CETN2, CFAP300, CFAP46, CFL1, CGN, CHAF1B, CHD4, CHD6, CHMP7, CHPF2, CHRM3, CHRM5, CHRNA6, CHST11, CHST15, CIAO2B, CIAO3, CIDEB, CIDEC, CIRBP, CIT, CIZ1, CKB, CLASP2, CLCF1, CLCN5, CLCN7, CLEC12A, CLEC16A, CLEC4M, CLIC6, CLIP1, CLK3, CLK4, CLOCK, CLPB, CLVS2, CMA1, CMIP, CMSS1, CNBP, CNN3, CNOT1, CNTN4, CNTN6, CNTROB, COA1, COA8, COASY, COG7, COG8, COL11A1, COL15A1, COL18A1, COL1A1, COL21A1, COL23A1, COL27A1, COL4A1, COL4A2, COL5A1, COL6A3, COLEC12, COLQ, COMMD10, COMT, COPS9, COPZ1, CORO1C, COX17, COX19, COX6B1, CPEB4, CPNE5, CPOX, CPXM2, CRB2, CREB3L2, CREB5, CRHR1, CRISPLD2, CRMP1, CRPPA, CRYAB, CSDC2, CSDE1, CSMD2, CSNK1D, CSNK1G2, CSNK1G3, CSNK2A1, CSNK2A2, CSRNP3, CSRP1, CTDSPL2, CTNNA2, CTNNA3, CTNNBL1, CTNS, CTPS1, CTSB, CTTN, CUEDC1, CUX1, CUZD1, CWC22, CYB5D2, CYB5R3, CYFIP2, CYP1B1, CYTIP, DAAM1, DAB2IP, DAGLB, DAP, DAP3, DAPK1, DAPK3, DCAKD, DCBLD2, DCLK1, DCP1B, DCTD, DCTN2, DCX, DDAH1, DDB2, DDR2, DDX46, DENND1A, DENND2A, DENND2B, DENND3, DENND5B, DERL1, DES, DGCR2, DGKB, DGKD, DHX30, DIAPH2, DIMT1, DIP2B, DIP2C, DIRAS1, DIXDC1, DKC1, DLC1, DLG4, DLGAP1, DLGAP2, DLGAP4, DMD, DMKN, DMWD, DNAAF5, DNAH10, DNAH2, DNAI7, DNAJA1, DNAJB11, DNAJB12, DNAJB2, DNAJB6, DNAJC16, DNAJC27, DNAJC7, DNAJC9, DNER, DNM1, DOHH, DPP4, DPP6, DPT, DPY19L1, DRAP1, DRC8, DRD2, DSCAM, DST, DSTN, DSTYK, DTNA, DTX3L, DTYMK, DUSP22, DUSP5, DVL2, DVL3, DYRK2, E2F6, EBF1, ECT2L, EDA, EDN2, EEPD1, EFCAB8, EFNA5, EFNB1, EFNB2, EFS, EGF, EGLN3, EHBP1, EIF2AK4, EIF2B5, EIF2D, EIF3B, EIF3H, EIF4G1, EIPR1, ELFN1, ELL2, ELMO1, EMILIN1, EML1, EML6, ENAM, ENPP1, ENPP2, EP400, EPB41, EPB41L3, EPB41L4A, EPHB4, EPN2, EPS15L1, ERBB4, ERGIC1, ERI2, ERV3-1, ESR1, ESYT2, ETV6, EVA1B, EVA1C, EVC, EXOC1, EXOC4, EXOC6, EXOG, EXTL1, EXTL3, F11R, FAIM2, FAM110B, FAM110C, FAM180A, FAM193A, FAM193B, FAM20A, FAM20C, FAM227B, FAM234A, FAM241A, FAM53C, FAN1, FAR1, FARP1, FBLN2, FBRS, FBXL17, FBXL18, FBXL22, FBXL7, FBXO16, FBXO21, FBXO30, FBXO32, FBXO34, FCER1A, FGD2, FGF12, FGF7, FGFR2, FGGY, FHIP1A, FHIP2A, FHIT, FHL1, FHL2, FHOD3, FILIP1, FILIP1L, FIP1L1, FKBP1A, FKBP1B, FKBP5, FLNB, FLT4, FMN1, FN3K, FNBP1, FNDC9, FOSL2, FOXJ3, FOXK1, FOXK2, FOXN3, FOXO1, FOXP1, FOXP4, FRK, FRMD4A, FRMD6, FRS2, FSCN3, FUCA1, FXYD7, FYN, FZD5, GAB2, GABRA2, GABRB1, GABRR1, GAL3ST3, GALNT18, GALNT7, GASK1B, GATA2, GATA6, GATB, GCC1, GDNF, GDPD1, GEMIN6, GFRA2, GGACT, GGCT, GHDC, GJC1, GK, GLB1L2, GLDN, GLI2, GLIPR1L2, GLIS1, GMDS, GMPPA, GNA12, GNAI1, GNAO1, GNG2, GNG4, GNG7, GOLGB1, GOLIM4, GPD2, GPM6A, GPR107, GPR139, GPR161, GPR20, GPR21, GPRASP1, GPRC5A, GPSM2, GRB2, GREB1, GRHL3, GRIA3, GRIK1, GRIK3, GRIK4, GRIN2A, GRK4, GRN, GSE1, GSN, GSPT1, GTF2E2, GTF2IRD1, GTF3A, GTF3C1, H6PD, HAGHL, HAND2, HAUS7, HBE1, HBG2, HBS1L, HCFC1, HDAC4, HDAC5, HDDC2, HDLBP, HDX, HEBP2, HEMK2, HERC2, HERC5, HHIPL1, HIF1AN, HINFP, HLA-C, HM13, HMCN1, HMGXB3, HNRNPK, HOPX, HOXA10, HOXA9, HOXB3, HOXC4, HOXD3, HPCAL1, HPS4, HRH1, HS2ST1, HSD11B1, HSD17B12, HSD17B13, HSDL2, HSF1, HSPA2, HSPB2, HSPB3, HSPB8, HSPD1, HSPE1, HSPG2, HTR2B, HTRA4, HUNK, HVCN1, IARS1, ICA1, IDH2, IFRD1, IGBP1, IGF1R, IGFBP4, IGFBP5, IGFN1, IL15RA, IL17B, IL1R1, IL1RAPL1, IL2RB, IL31RA, ILK, ILRUN, INKA2, INPP4B, INPP5A, INPP5F, INSR, INTS11, INTS3, INTS4, IP6K3, IPO11, IPO5, IQCJ, IQGAP3, IQSEC1, IQSEC3, IRAG1, IRAK2, IRS1, IRS2, ISLR, ITGA1, ITGA5, ITGA7, ITGA9, ITGAE, ITGB8, ITM2A, ITM2C, ITPK1, ITPKB, ITPR1, IWS1, IZUMO4, JADE3, JAKMIP3, JARID2, JAZF1, JCAD, JMJD1C, JMJD6, JMJD8, JPH2, JPH3, JPT2, KALRN, KANK2, KANK3, KANK4, KARS1, KAT6B, KCNAB3, KCNB1, KCNE4, KCNG1, KCNH2, KCNH8, KCNIP1, KCNIP3, KCNMA1, KCNMB1, KCNMB2, KCNQ1, KCTD1, KCTD10, KDM2A, KDM4A, KDM4B, KEAP1, KHDC4, KHDRBS3, KHNYN, KIAA0753, KIAA1549, KIAA1549L, KIF13A, KIF1A, KIF26A, KIF26B, KIF2A, KLC1, KLF6, KLF7, KLF9, KLHL13, KLHL18, KLHL29, KLHL3, KLHL30, KLHL38, KLHL42, KLHL8, KLK6, KLK7, KMT5B, KNOP1, KPNA1, KPNA4, KRABD3, KREMEN1, KRT85, KSR1, KYAT1, KYNU, LAMA3, LAMA4, LAMA5, LAMC2, LAMP2, LAYN, LBH, LBR, LCLAT1, LCMT1, LCOR, LDB3, LDHD, LEAP2, LEF1, LEMD1, LETM1, LGI4, LGR5, LHFPL2, LHPP, LILRB1, LIMS1, LIMS2, LINC02210-CRHR1, LINGO1, LIPA, LIPC, LIPE, LMBR1L, LMNTD1, LMOD1, LMTK2, LMTK3, LNX1, LOC124900286, LONRF2, LOXL2, LPCAT1, LPCAT2, LPO, LPP, LRMDA, LRP12, LRP1B, LRP2BP, LRP4, LRRC2, LRRC49, LRRC75A, LRRC8A, LRRC8C, LRRFIP1, LRRTM4, LSAMP, LSMEM1, LTB4R, LTB4R2, LTV1, LUC7L, LY86, LYNX1, LYPLAL1, LYSMD4, MACC1, MACF1, MACROD1, MACROH2A1, MAD1L1, MAEA, MAFG, MAGI1, MAGI2, MALL, MAML2, MAML3, MAMSTR, MAN2B1, MANBA, MANBAL, MAP1LC3A, MAP3K7CL, MAP4K4, MAP6, MAP7D1, MAPK10, MAPK14, MAPK8IP3, MAPKAPK3, MAPRE2, MARCHF2, MARCHF3, MARCHF5, MARCHF6, MARCHF8, MBNL1, MBNL2, MBOAT2, MCC, MCF2L, MCF2L2, MDFIC, MDGA2, MDM2, ME3, MED15, MED22, MED8, MED9, MEF2A, MEF2D, MEIS1, MESD, MEST, METTL15, METTL17, METTL22, METTL23, METTL27, MEX3B, MFSD2A, MFSD2B, MGAT5B, MGLL, MGMT, MGRN1, MICAL2, MICAL3, MICALL1, MID1, MIDEAS, MIER2, MINK1, MKLN1, MKS1, MLANA, MLC1, MLLT3, MLST8, MLYCD, MMD, MMP14, MMP17, MMS22L, MNMIP1, MOB3A, MOBP, MORC3, MOV10, MPDU1, MPHOSPH9, MPPED2, MPRIP, MRAS, MRGPRF, MRPL1, MRPL11, MRPL16, MRPL23, MRPL33, MRPS16, MRTFA, MS4A4A, MS4A6A, MSI2, MSLN, MSRA, MSTO1, MTARC1, MTCL1, MTHFD1L, MTMR3, MTRFR, MTSS2, MUS81, MXD4, MYADM, MYH11, MYH9, MYL5, MYL6, MYLK, MYO18B, MYO1D, MYO1E, MYO5B, MYOCD, MYOM1, MYOM2, MYRF, MZF1, N4BP2L2, NAA10, NAA35, NAIF1, NAPA, NAT14, NAV2, NAXD, NCALD, NCAM1, NCAM2, NCEH1, NCF2, NCK1, NCKAP5, NCOA2, NCOR2, NCS1, NDE1, NDRG4, NDST3, NDUFA10, NDUFA12, NDUFAB1, NDUFB8, NDUFV1, NEB, NEDD1, NEDD4L, NEK3, NEO1, NEURL1, NEURL4, NFATC1, NFATC2, NFATC3, NFE2L1, NFIC, NFIX, NHS, NINL, NIP7, NIPSNAP2, NIT1, NKAIN4, NKD1, NLRC5, NLRP1, NLRP3, NME7, NMNAT3, NMT1, NNMT, NOL8, NONO, NOS1, NOS3, NOXO1, NR1D1, NRG1, NRG3, NRP2, NRXN1, NRXN3, NSD2, NSDHL, NSMAF, NSMCE1, NT5DC2, NTN1, NTNG1, NUAK1, NUB1, NUBPL, NUDT17, NUDT7, NUMA1, NUP210, NUP93, NXN, NXPH3, OAT, OBI1, OCIAD2, ODF2L, OLFML2B, OLFML3, OPCML, OR51B5, ORC4, OSBPL5, OSBPL6, OSBPL9, OSMR, OTOGL, OTUB1, OXCT1, OXNAD1, OXSR1, P3H2, P4HA2, PACS2, PAK3, PALLD, PALM, PANK4, PAPPA2, PARD6G, PARK7, PARP11, PARP6, PARP9, PARVA, PAXBP1, PBX1, PCBD2, PCBP3, PCDH15, PCDH9, PCDHGA1, PCDHGA10, PCDHGA11, PCDHGA12, PCDHGA2, PCDHGA3, PCDHGA4, PCDHGA5, PCDHGA6, PCDHGA7, PCDHGA8, PCDHGA9, PCDHGB1, PCDHGB2, PCDHGB3, PCDHGB4, PCDHGB6, PCDHGB7, PCDHGC3, PCDHGC4, PCDHGC5, PCED1B, PCGF3, PCGF6, PCMTD1, PCNT, PCOLCE, PCP4L1, PCSK6, PDAP1, PDCD4, PDE11A, PDE2A, PDE4C, PDE4D, PDE7A, PDE7B, PDE8B, PDGFC, PDIA5, PDLIM5, PDLIM7, PDP2, PDPK1, PDXK, PDZRN3, PDZRN4, PEF1, PEG3, PELO, PEX14, PFDN2, PFKFB2, PFKP, PGM2L1, PGM5, PGPEP1, PGR, PHAF1, PHF13, PHF21A, PHF23, PHKA2, PHLDA3, PHLDB2, PHRF1, PHYHIP, PI15, PI16, PI4KB, PIANP, PICK1, PIEZO2, PIGS, PIK3C2B, PIK3C2G, PIK3R1, PIK3R5, PIM1, PINLYP, PIP5K1C, PISD, PITHD1, PITPNM2, PKDCC, PKIG, PKN2, PKP3, PLAT, PLB1, PLCH1, PLEC, PLEKHA2, PLEKHG3, PLEKHH3, PLEKHM3, PLEKHO1, PLIN4, PLOD2, PLP1, PLPP2, PLXDC2, PLXNA4, PLXNB2, PMF1, PMF1-BGLAP, PNPO, POLD3, POLE, POLR2F, POMGNT2, POMT2, POPDC2, POU2AF1, PPAN, PPAN-P2RY11, PPCDC, PPCS, PPFIA1, PPFIA4, PPM1E, PPM1F, PPM1G, PPM1K, PPP1R12C, PPP1R8, PPP2CB, PPP2R2D, PPP2R3A, PPP5C, PPP6R3, PRDM11, PRDM16, PRDM5, PREX1, PREX2, PRKAG2, PRKAR1A, PRKAR1B, PRKAR2B, PRKCA, PRKCB, PRKCH, PRKD1, PRKN, PRL, PRND, PROM1, PRPF6, PRR16, PRSS23, PRSS53, PRUNE2, PSAP, PSD, PSD3, PSMD1, PSMD11, PSMD3, PTDSS2, PTGES3L-AARSD1, PTGFRN, PTHLH, PTK2, PTK7, PTP4A3, PTPDC1, PTPN14, PTPN3, PTPRA, PTPRH, PTPRM, PTPRN2, PTPRQ, PUM1, PWWP2B, PXDN, PXMP4, PYGO1, QTMAN, RAB11FIP2, RAB11FIP4, RAB14, RAB23, RAB31, RAB3B, RAB40C, RAB7A, RABGAP1, RAD21L1, RAD51B, RADIL, RAI1, RAI14, RALBP1, RALGAPB, RAMP1, RANBP3, RAP1A, RAPGEF1, RAPGEF4, RARB, RASA3, RASIP1, RBBP8, RBFOX1, RBM19, RBM20, RBM24, RBM28, RBM33, RBM38, RBM4, RBM4B, RBMS1, RBMS3, RBPJ, RBPMS, RCAN2, RCHY1, RDH5, REEP1, REEP3, RELA, RELB, RENBP, RERE, RERG, RERGL, REV1, REV3L, RFTN1, RFWD3, RGS11, RGS12, RGS7, RHOQ, RIBC1, RIC1, RILPL1, RIMKLB, RIN2, RIN3, RIPOR2, RIPOR3, RND2, RNF111, RNF121, RNF144A, RNF157, RNF167, RNF214, RNF215, RNF216, RNF6, RNLS, ROCK2, RPE, RPL13A, RPL18A, RPL27A, RPL3, RPL37A, RPRD1B, RPS24, RPS3, RPS6KA2, RPS6KL1, RPTOR, RRBP1, RREB1, RSPO1, RSPO3, RSPRY1, RTN1, RTN4, RUNDC1, RUNX1, RXRA, RYR1, S100A13, S1PR3, SAAL1, SAE1, SAMD12, SAMD5, SAMD8, SAP30BP, SASH1, SATB2, SAXO6, SBNO2, SBSPON, SCAF4, SCAP, SCARA3, SCARB1, SCNN1D, SCO1, SCOC, SCP2, SCRN1, SCUBE2, SDCBP2, SEC14L2, SEC24D, SEC31A, SEC31B, SEC62, SELENOM, SEMA4C, SEMA5A, SEMA6C, SEMA7A, SENP5, SEPTIN5, SEPTIN9, SERINC5, SERTAD4, SERTM1, SESN1, SETBP1, SETD3, SF3B1, SF3B2, SFMBT2, SFSWAP, SGK1, SGMS2, SGO2, SH2D3C, SH3BP4, SH3PXD2B, SH3RF3, SH3TC2, SHANK3, SHB, SHC2, SHISAL1, SHPRH, SHROOM2, SIL1, SIN3A, SIN3B, SINHCAF, SIRT7, SIVA1, SLA, SLC12A7, SLC12A9, SLC16A3, SLC1A2, SLC20A2, SLC22A3, SLC24A2, SLC24A3, SLC25A11, SLC25A22, SLC25A25, SLC25A30, SLC25A34, SLC25A46, SLC28A1, SLC2A11, SLC2A13, SLC35A1, SLC35D1, SLC35D4, SLC35E4, SLC35F4, SLC38A1, SLC38A12, SLC39A11, SLC39A13, SLC3A1, SLC41A3, SLC44A3, SLC4A2, SLC4A4, SLC67A1, SLC7A8, SLITRK2, SMAD3, SMAD9, SMARCA4, SMARCAD1, SMARCB1, SMC1A, SMG6, SMG7, SMIM19, SMOC2, SMOX, SMPX, SMTN, SMYD3, SMYD4, SNAPC2, SNCAIP, SND1, SNPH, SNRNP35, SNRPB2, SNTB1, SNX29, SNX8, SOCS2, SORBS1, SORBS2, SORCS1, SORCS2, SORCS3, SORD, SORL1, SORT1, SOX8, SP1, SP6, SPCS3, SPEG, SPG11, SPG7, SPHK2, SPIN1, SPON2, SPOPL, SPRING1, SPSB1, SPSB4, SPTA1, SPTAN1, SPTBN5, SPTLC1, SPTLC2, SRF, SRGAP3, SRGN, SRP68, SRRD, SRSF3, SSBP2, SSPN, ST3GAL3, ST3GAL5, ST6GAL1, ST8SIA1, ST8SIA4, STAMBP, STAMBPL1, STARD10, STARD13, STAT3, STK24, STK32C, STK35, STK38L, STK39, STOX2, STPG1, STRADB, STRBP, STX1B, STX2, STXBP6, SUFU, SUGCT, SULF2, SULT1B1, SUN1, SURF4, SUSD1, SVEP1, SVIL, SYNC, SYNDIG1, SYNE1, SYNGAP1, SYNPO, SYNPO2, SYTL3, SYTL4, SZT2, TAB1, TACC1, TACC2, TACR2, TAF10, TAF4, TAFA5, TAGLN, TAOK3, TATDN2, TBC1D1, TBC1D12, TBC1D14, TBC1D16, TBC1D22A, TBC1D23, TBC1D24, TBC1D9, TBC1D9B, TBCCD1, TBCD, TBL1X, TBL3, TBX2, TCEA2, TCEAL2, TCEAL7, TCF23, TCF4, TCF7, TCOF1, TCTN1, TCTN3, TEAD1, TEAD4, TEC, TENM2, TENM3, TENM4, TENT2, TERF2, TES, TEX10, TFDP1, TFE3, TG, TGFA, TGFBR3, TH, THADA, THEMIS2, THOC5, THRA, THSD4, THSD7B, THUMPD2, THUMPD3, TIAM1, TIAM2, TIGD7, TIMM10B, TIMM44, TIMP2, TIPE1, TIPE3, TJAP1, TLE1, TLE2, TLN1, TLN2, TLR1, TMC1, TMC7, TMCC1, TMCC2, TMCC3, TMCO4, TMED2, TMED4, TMEM117, TMEM123, TMEM131L, TMEM143, TMEM161B, TMEM163, TMEM164, TMEM167A, TMEM178B, TMEM187, TMEM200B, TMEM232, TMEM233, TMEM237, TMEM240, TMEM45A, TMEM82, TMEM91, TMEM94, TMIGD3, TMOD3, TMOD4, TNC, TNFAIP3, TNFAIP8, TNFRSF10B, TNK1, TNK2, TNRC18, TNRC6C, TNS1, TOMM5, TP53RK, TPCN2, TPGS1, TPM1, TPM2, TPM3, TPM4, TPP1, TPT1, TRAF3IP2, TRAK1, TRAK2, TRAPPC12, TRAPPC9, TRHDE, TRIAP1, TRIB2, TRIM2, TRIM21, TRIM24, TRIM47, TRIM61, TRIM63, TRIO, TRIP6, TRMT44, TRPC4AP, TRPM2, TRPM3, TSACC, TSC1, TSC22D1, TSC22D3, TSNARE1, TSPAN12, TSPAN15, TSPAN18, TSPAN31, TSPAN5, TSPAN9, TSSC4, TTBK1, TTC12, TTC17, TTC28, TTC33, TTC7B, TTF2, TTLL1, TTLL11, TTLL5, TULP4, TVP23A, TWNK, TXNDC11, TXNDC5, UBALD2, UBAP1, UBAP1L, UBE2A, UBE2H, UBE3A, UBE3B, UBE4B, UBN2, UBR4, UBR7, UBXN10, UBXN6, UEVLD, UGP2, UNC119, UNC119B, UNC45A, UNC5B, UNC79, UPB1, UQCC5, URB1, USP13, USP19, USP31, USP42, USP44, USP48, USP6NL, UTP23, UTP4, VAC14, VAMP2, VANGL2, VASH1, VAV2, VAV3, VCAN, VEGFA, VGLL4, VMP1, VOPP1, VPS13B, VPS26C, VPS33A, VPS35, VPS35L, VPS72, VRK3, VWA1, WASF3, WBP2NL, WDCP, WDR18, WDR20, WDR24, WDR25, WDR37, WDR48, WDR81, WDR83, WEE1, WHAMM, WHRN, WNT5A, WSCD1, WSCD2, WWOX, WWP2, XKR4, XPNPEP1, XRCC6, XXYLT1, XYLT1, YAP1, YARS1, YBX2, YEATS4, YLPM1, YOD1, YRDC, ZBTB16, ZBTB20, ZBTB38, ZBTB46, ZBTB7A, ZBTB7C, ZC2HC1B, ZC3H3, ZCCHC24, ZCCHC4, ZDHHC14, ZDHHC7, ZFAND3, ZFAT, ZFHX3, ZFP91, ZFPM1, ZKSCAN3, ZMAT3, ZMIZ1, ZMIZ2, ZMPSTE24, ZMYM5, ZNF205, ZNF213, ZNF395, ZNF407, ZNF423, ZNF462, ZNF512B, ZNF519, ZNF521, ZNF534, ZNF541, ZNF558, ZNF579, ZNF589, ZNF615, ZNF7, ZNF704, ZNF75A, ZNF782, ZNF793, ZNF839, ZNF875, ZNRF1, ZNRF3, ZSCAN21, ZSCAN31, ZYX, ZZEF1
